Paper: PMC7892572
Source: Rummagene, which extracts columns of genes from supplementary tables. Genes are given as human symbols even where the study used another organism, and not in the table's order.

Column: 41467_2021_21300_MOESM5_ESM.xlsx-somatic_mutations_PNPCa-GENE
Caption: assessed the genomic landscape of PNPCa PDX model by whole exome sequencing (WES) (Fig. **2**)  Supplementary Data 2
Genes (895): ZNF775 TRIM54 SON ZNF687 LHX3 ZSWIM3 MMP3 SLITRK3 SPTBN5 ZMPSTE24 YIF1B WIPF2 CENPS-CORT HIC1 LAMTOR5 CFAP46 PLPPR4 SALL4 CBLB ANKRD13B DGKZ ITGAE ZNF629 HMX3 PCGF2 PTCH2 DNAH8 CDKL2 NELFCD TCF3 GIPR H4C3 FGD6 MDC1 LPCAT1 ZFTA ASAP1 CLIP2 SARDH TAF5 VPS16 NCAPH ADAMTS8 OR5D14 EIF5A MRPL43 KRT74 ENPP1 CYP27C1 TNFRSF17 SMG5 RFPL4B HSPG2 ACTC1 SLC1A5 AOPEP POLN PPP1R13L PARD3 RRP9 MKRN1 BICDL2 IBA57 MED12L CCDC141 ANKRD6 ARHGEF7 BRCA2 MGAM CCDC40 CACHD1 LONRF2 DDX49 DENND1B FAM186B PTCH1 FNDC8 LONP2 ATP6V1E1 MMS22L PEAK3 CDC16 CDH11 KNDC1 ROBO4 GRAP2 SLC19A1 HHIPL2 ABCB1 HGF SLC7A4 PCDHAC2 TET3 ARHGEF1 GFRA1 HERPUD2 ABCC4 CLASP2 TTBK2 APLNR DDX11 SDK1 VXN P3H2 FLCN TMEM132B DHX30 RASL10A HLA-B NUAK2 PLCL2 RFWD3 SMYD2 MORN4 IFFO1 FNIP1 ARHGAP33 SPEN PLEKHA1 TBC1D31 CEP170 ZFP64 COL5A3 DSEL PLIN5 HEATR5B KLHL24 TBX2 FTSJ3 TKFC ACP1 DKK4 VWA7 SH2D4B CSF3R SMOC2 YTHDC1 ITGA2B CIITA KAT6B CUEDC1 CHPF ANKRD11 FTMT MAGED2 SH2B2 PXDN NPTN RERE CBLL1 RP1L1 EFNA3 SUSD3 TCF7L2 PAPPA2 ARID3A ADAMTS17 GALNS TK2 MOGAT3 MIDEAS ZNF541 CRTAM TPCN1 CCNDBP1 DGKQ KLC3 NEK3 PPP2R2C CDH3 DST ILDR2 CLASP1 FRMD4A RNF169 TFIP11 TAF1C AHNAK TOM1L2 ARHGAP44 SVIL UBE3A DCBLD2 ZFHX3 ROR2 SIRT7 CPNE9 HSF2 IGDCC3 PAK3 CDR2 KMT2D SYNE1 R3HDM2 PCDHA3 NIT1 ZNF579 DSCAML1 GIGYF1 WNK2 PLEKHG5 ARHGAP31 KBTBD3 CHRM1 PEX11G UTP15 ALS2CL ROBO1 ZFP36L1 LRSAM1 MAGEL2 PXDNL GNAI1 MYH13 DNAH9 ZZEF1 ITGA5 LRP8 ABLIM1 VRTN ADAMTS13 MYO1G FSTL1 PI4KB PRMT2IP KPNA5 FES GIN1 CELSR1 TIAM1 FABP3 ASH1L GAA LILRA6 ANKRD62 UCN2 IRX2 PMS2 RNF186 CREBBP PLA2G4A CHD1 CLRN3 DOK5 DIP2C IGLL1 TRIM28 ZNF831 MYOC RREB1 SCRIB CNTNAP3 IGHMBP2 PLEKHM2 SETD7 ADAM2 AHRR TAS2R10 ZBTB25 AKAP9 NSUN2 ZNF510 TSSC4 MUC6 NR2C2AP TCF12 TXNDC2 ADGRE2 LSS ARHGAP27 WDR37 C2orf81 PTPRU TNC PRKACA OR10Q1 CBL HIPK1 PUDP SLC22A25 MCC FBN2 GART FLT3LG TRIM26 PDE2A IQSEC2 KDM3A ALDH1L1 PAXBP1 NCAN ODR4 CHST10 LRWD1 CASP6 SETD3 CCDC191 WWP2 GRAMD1A THRA EPHB1 ADGRD1 OSBPL5 AMOTL2 ADAMTSL5 CLCA1 GPALPP1 ZNF521 DRICH1 SLC71A1 VWF HYI ZNF496 MIOS OR5W2 TECR ZC3H7B ELFN1 LSAMP PLCZ1 DISC1 ATP2B4 DNPEP MRTFA MUC5B SOS1 TCHP NPHP4 CCN4 CLTCL1 HECTD4 ZMIZ1 BPIFA2 CSF2RB ARMCX4 TRO ZDHHC13 MAMDC4 TMEM119 BRPF1 WNT6 UPF3A KLF2 KIAA1586 PCDH1 GTF3C1 CTNS VWC2 LIN9 ZNF142 PRSS35 IQGAP1 PRPF6 B3GNT8 NOL8 CCDC88A CRELD1 OR2T4 PCSK4 ENTPD1 CFAP43 AP1B1 PCDHGA1 LCK PSD2 MAPK8IP1 SPOUT1 HLA-C MUC22 BLTP2 FTCD CYFIP1 COL2A1 FRMPD2 SRD5A1 N4BP1 KNL1 SVEP1 EPS8L1 ZNF227 SMARCAL1 HLA-F DOHH TFG SH2B3 NEK1 ANKS6 SLC4A7 TECPR2 PCDHGA9 KLHDC8B PHF12 NSMF MCF2L WDR90 MPHOSPH8 PMEPA1 SLC6A2 SLC28A2 MPP3 FYCO1 PLIN4 OR2T6 TRIM33 PLPP2 TFAP2C OR51A2 TNRC6C DAB2IP IL18R1 RGL2 KIF1C ZFHX4 KRT25 DHX36 RBM42 AOX1 ZBBX HELZ2 RMDN2 HIPK3 CCDC47 SKOR2 WDFY1 ATAD2 SCARF2 INPPL1 ZC3H3 KIAA0408 MARK4 ITGB4 MYH8 SHTN1 DNM3 USF3 GPR78 TSGA13 TNIP3 INO80C JAK1 KIF22 KDM5C SLC12A9 CCDC180 ACTA1 TRRAP TM7SF3 GALC GLP2R CEP41 PLEKHH3 BICRA ADAMTS14 GAK SLC44A1 GSDMD SLC6A20 PLAGL2 ASB4 MAPK8IP2 DFFB ADGB FASTK GPR146 EAF2 DNAH1 UBTD2 SCN3A B3GNT7 SORBS1 PRKG2 ALPK1 PDE4DIP ABCC8 BMP3 BEST1 TMEM60 ARSA TBC1D20 COL12A1 POLR1D CELSR3 ENDOV DDX50 COL6A3 SOX6 PER3 IL16 PRKG1 GFI1 MRPL37 GRM6 PKD1L2 DNAH7 TIMD4 NRXN2 LPCAT2 C1QTNF6 GNPAT KLHL21 LMTK2 ELOF1 CRYBG2 GPR158 KLHDC3 LOXL2 CRYAA SPATA31E1 ZNF507 ZNF71 ATP10B TAF1L SALL3 CREB3L4 MRM3 BAIAP3 USP27X PCDHA8 PCDH12 PDE1A LTN1 SERPINE2 TARS2 TTC21A BTBD1 KCTD19 FGFR4 ZNF648 NFATC2 CASP1 BUD23 PLEKHA4 NWD1 SYDE2 CD1D TMTC2 CYP26C1 ARHGEF10L KHDRBS3 ZNF728 CRX FCGBP PTPN21 MYH4 ING5 CLEC14A CHCHD6 ZNF572 MTERF1 TSPAN14 ZCCHC8 ZNF592 APC2 MIA3 RP1 TYR MUC20 ZSCAN29 FSIP2 GCN1 MYOF ACKR3 RELN ATXN7L3 CELF3 SCN10A ZC3H6 RETREG2 NCLN MEX3D CD72 SPTBN2 GABBR2 KLHDC7A RCCD1 NLE1 KIF17 RAB35 ATAD3B RTEL1 OGFOD3 NECTIN2 ANKRD33 TENM4 ASPDH FUS SMG6 SYNE3 NCEH1 MAB21L1 PRPF8 ADCY3 RAG1 ROCK2 CAND2 CFB MACF1 COL22A1 LIPC SH3TC1 TSHZ1 DGKD GRB7 SLC5A3 AKNAD1 B3GNT9 IPPK ZC3H4 PLCB1 SLC41A2 APC PCDH10 DENND4B PBLD LRIT2 GBP6 DIPK1C UMODL1 MTCL2 PF4 LATS2 LY6D FBXO41 ZNF514 PDE3A PCDHA1 ACVR2A RBM19 SLC23A2 EPHA10 ANKRD45 PRSS3 LSM10 CORO7-PAM16 TAS2R31 PLEC B3GALT6 PCF11 STAC2 AVPR2 ATXN7L1 ZNF850 RGP1 PLPPR3 HSD3B7 DTX4 URB1 OR2H1 NME3 TMC1 STARD13 PITPNM2 EPHA2 KDM4B ZBTB48 ABTB2 LDHC PAM EVPL TUBGCP6 FANCL FBLN5 CCDC50 FUT8 DHX58 POU6F2 PSTPIP1 ITPKB OR51E1 NUP214 H3-3B NECAB3 SP6 DNAH2 ILDR1 TLNRD1 TULP4 FAM184A ANKRD18A SNX18 SHROOM3 ZNF7 TPRN SNX15 GJA3 ISLR2 SENP6 OTX1 KDM3B OGG1 GPX8 GEMIN4 SBK2 PFKFB2 NR2C2 ALX1 HTT YY2 PRRT3 SCNN1D AIM2 BRINP1 CABIN1 TCF7L1 HNRNPA1 POLR1B FOXN4 MCM4 SLC45A1 LRRC4B ZNF451 MAN2A2 ZNF653 BAX RYR1 CELSR2 RPUSD1 MAT1A PIK3CG CCDC85A RNF43 MDN1 FPGT RCC2 FAM120C CTCF ALDH18A1 MED8 SUPT6H GRB10 SUGP2 PARVB TSPAN32 SPRED1 CCDC178 COG7 SEZ6 BAG1 NDUFA13 ZAP70 UBXN6 FAT3 PKHD1 LRP5 SLC16A5 TMC6 ATG5 MRGPRX2 SOX8 TVP23A EPHB6 CFD SLC25A20 SNRK AEN EXOSC10 ABCA10 TOP1MT DENND1C DLG3 PANX1 CHRNB4 MRI1 PMFBP1 EEF2 C9orf50 ATP5MG ANO3 KRT15 SBNO1 TBC1D32 FREM3 KCNH5 ASPM PRSS33 NID1 MKI67 KTN1 SNURF PRR14 POLL NOX5 ADAMTSL4 SH3BP5 EVX2 EXOC3 RPTOR LECT2 PNPLA7 IFT56 RLN2 SALL1 ME1 PTPRZ1 ITSN1 PIAS4 FBXL13 SKIC3 MRC2 TRPS1 ZNF611 USP6 DNAH10 RTL4 LPO VPS13B PCBP2 EGFL6 MYO1A ASPHD2 PKD2L1 CDCP2 TMEM185B SETD5 DYNC2H1 FAM124A IQSEC3 TASOR DSG4 TNFRSF6B PCDHA13 CYP27A1 FBRSL1 PITX2 CACNA1H DVL2 ZNF362 CALML5 VAX1 FHAD1 BCL9 C6 CROCC PIDD1 MYO5A ACP2 USP31 GALNT11 TNKS UNC79 TGM7 SLC6A9 SCAF1 RFX1 PARM1 FBLN7 TMCC1 FKRP MUC2 PTPRF PIEZO1 MIOX ALOX12B SPG21 NAP1L5 CUBN MAPK15 FAM228B PRPH BRSK2 CHRD TRMT13 CSF1R ESYT3 RMI1 AFTPH CEP250 IL36B FEN1 HIVEP3 IFT140 RHBDF2 SLC6A6 CNOT3 ADGRL2 SNAP47 TBR1 HSPA2 SEC31A MTCL3 BST2 NHSL3 SFI1 STRN4 DPP9 FCHO1 SLC35G2 CREB3L3 SETD1B NR5A2 CR2 KCNMA1 SH2D3C SLC2A4RG MYLK

Column: 41467_2021_21300_MOESM4_ESM.xlsx-mutation_summary-Unnamed_6
Caption: At endpoint, tumors were subjected to histological and transcriptomic analysis. Castration-induced reduction of epithelial NKX3.**1**  Supplementary Data 1
Genes (10): BRCA1 CHD1 APC FGFR4 JAK1 ATM NCOR1 AR BRCA2 RET
